Paper: PMC10123692
Gene lists read by software from the paper's tables and supplementary files (Rummagene). Names were converted to human gene symbols, whatever the organism studied; row order is not kept.

Column: proteomes-11-00011.nxml--Gene_ID
Caption: a common mechanism described in both gene sets. The common genes are described in **Table 1**  List of overlapped genes between MENSE_HYPOXIA_UP and PRAMOONJAGO_SOX4_TARGETS_UP gene setsENSG00000119950ENSG00000135766ENSG00000162928ENSG00000185022NSG00000258818ENSG00000143847ENSG00000119938ENSG00000135245ENSG00000105220ENSG00000147872ENSG00000101782ENSG00000104419ENSG00000125629ENSG00000165030
Genes (14): EGLN1, GPI, HILPDA, INSIG2, MAFF, MXI1, NDRG1, NFIL3, PEX13, PLIN2, PPFIA4, PPP1R3C, RIOK3, RNASE4

Column: proteomes-11-00011.nxml--Ensembl_ID
Genes (13): EGLN1, GPI, HILPDA, INSIG2, MAFF, MXI1, NDRG1, NFIL3, PEX13, PLIN2, PPFIA4, PPP1R3C, RIOK3
